Gene lists read by software from the paper's tables and supplementary files (Rummagene). Names were converted to human gene symbols, whatever the organism studied; row order is not kept.

Genes (8): NPY, SOX1, MME, CDH13, ASCL2, ADCYAP1, HS3ST2, HTR1B
Column: v1.xml-Table_1-Gene; v1.xml-Table_3-Unnamed_0

Genes (7): HTR1B, ASCL2, HS3ST2, NPY, MME, CDH13, ADCYAP1
Column: v1.xml-Table_4-Unnamed_0

Paper: PMC4126846
